Paper: PMC11785953
Gene lists read by software from the paper's tables and supplementary files (Rummagene). Names were converted to human gene symbols, whatever the organism studied; row order is not kept.

Column: 41598_2025_87122_MOESM1_ESM.xlsx-Overview-Gene_name
Genes (6): ENPP1, GSN, ITGB5, LGALS1, PLXNA1, SUSD2

Column: 41598_2025_87122_MOESM2_ESM.xlsx-Overview-Gene_name
Genes (17): AKT1S1, DEPTOR, EEF2K, EIF4B, EIF4EBP1, EIF4G1, LAMTOR3, MAPKAP1, MLST8, MTOR, PDCD4, RICTOR, RPS6, RPS6KB1, RPTOR, TSC1, TSC2
